Gene lists read by software from the paper's tables and supplementary files (Rummagene). Names were converted to human gene symbols, whatever the organism studied; row order is not kept.

Genes (14): CCR5 CD4 GAPDH GBP5 IFIT1 IRF1 IRF3 IRF5 IRF7 ISG15 OAS2 STAT1 STAT2 STAT3
Column: 13578_2021_Article_703.nxml--Gene
Caption: Freshly isolated monocytes in 48-well plates were treated with or without METH (**1**)  Primers PairsGAPDHReverseHIV GAGOAS2GBP5ISG56ViperinISG15IRF1IRF3IRF5IRF7STAT1STAT2STAT3IFN-αIFN-βIFN-λ1CD4CCR5

Paper: PMC8579418
